Paper: PMC9554733
Source: Rummagene, which extracts columns of genes from supplementary tables. Genes are given as human symbols even where the study used another organism, and not in the table's order.

Column: rspb.2022.1220.nxml-Table_3-individual; rspb.2022.1220.nxml-Table_4-individual
Caption: variation between the travel time and the distance travelled ranged from 1.29 to 3.03 (**table 4**)  Coefficient of variation of distance travelled and travel time for each individualG1G2G3G4G5G6G7G8G9
Genes (6): BAG6 C6orf47 CLIC1 GPANK1 MSH5 PRB3
